Paper: PMC9886283 (part 106 of 238)
Gene lists read by software from the paper's tables and supplementary files (Rummagene). Names were converted to human gene symbols, whatever the organism studied; row order is not kept.

Column: Table1.XLSX-target_module_dn_symbol-Unnamed_62
Caption: Click here for additional data file
Genes (2368): A2M A4GALT AADAC AAR2 AASDHPPT AATF ABCA1 ABCC8 ABCD1 ABCE1 ABCF2 ABHD10 ABHD5 ABHD6 ABI3BP ACACA ACADM ACADVL ACBD3 ACHE ACKR4 ACLY ACO2 ACOT13 ACOT7 ACSF2 ACSL3 ACTB ACTL6A ACTN3 ACTR1A ACVR1 ACVR2A ADAM23 ADAM28 ADAM9 ADAMTS1 ADAMTS2 ADAMTS6 ADAP2 ADAR ADGRB3 ADH1A ADH5 ADI1 ADM ADORA2B ADSL ADSS2 AFF1 AFG2B AFG3L2 AGFG2 AGRN AGTPBP1 AHCY AHNAK AIFM1 AIMP1 AIMP2 AK2 AKAP1 AKAP10 AKAP6 AKIP1 AKIRIN1 AKR1B1 AKR1C1 AKR7A2 AKT1 ALCAM ALDH18A1 ALDH1A2 ALDH1B1 ALDH6A1 ALDH7A1 ALDH9A1 ALDOB ALPK3 AMBRA1 AMD1 AMDHD2 AMPD2 AMT AMZ2 ANAPC10 ANAPC13 ANGPT1 ANGPTL2 ANKMY1 ANKRD11 ANKRD26 ANKRD36 ANKRD49 ANO2 ANP32A ANP32E ANXA4 ANXA6 ANXA7 AP1AR AP1G1 AP2A2 AP3B1 AP3D1 AP3S1 APBB1 APBB3 APEX1 APOL1 APOO APPBP2 APPL1 APRT AQP7 ARAP3 ARF4 ARFIP2 ARHGAP1 ARHGAP17 ARHGDIA ARHGEF11 ARHGEF12 ARHGEF5 ARHGEF7 ARID4B ARK2N ARL14 ARL15 ARL2 ARL4C ARL6IP1 ARMCX1 ARMCX2 ARMCX6 ARMH3 ARNT2 ARPC3 ARPC4 ARPC5 ARPP19 ARSD ART4 ASB13 ASF1B ASIC2 ATAD2 ATF1 ATF6 ATG2A ATG2B ATG3 ATG4B ATG5 ATG9A ATMIN ATP11B ATP13A3 ATP1A1 ATP1B1 ATP2B2 ATP2B4 ATP5F1E ATP5MC1 ATP5MC2 ATP5MF ATP5MG ATP5PF ATP6V0E1 ATP6V0E2 ATP6V1D ATP8B2 ATR ATRAID ATRN ATRNL1 AUNIP AUP1 AURKA AURKB AVPR1A AXL B2M B3GALT2 B3GNT3 B4GALT5 B4GAT1 BAALC BAD BAG3 BAIAP3 BAMBI BANF1 BATF3 BAZ1A BAZ1B BBLN BBS4 BCAM BCAN BCAR3 BCCIP BCKDK BCL2L11 BCL7B BCLAF1 BECN1 BEND5 BET1L BHLHE40 BID BIK BIRC5 BLCAP BLM BLMH BLTP2 BLZF1 BMAL2 BMP5 BMS1 BNIP2 BOP1 BORA BPHL BPTF BRAF BRAP BRCA1 BRD3 BRD3OS BRD8 BRD9 BRMS1 BRPF1 BRSK2 BTF3 BTG2 BTG3 BUB1 C11orf58 C12orf43 C14orf93 C1GALT1C1 C1S C1orf21 C1orf54 C2CD5 C3AR1 C4BPA C5orf15 CA11 CA14 CA4 CA5B CACFD1 CACNA1C CACNA1G CACNA1H CACNA2D1 CACNB1 CACTIN CADPS2 CALB1 CALCOCO1 CALU CALY CAMK4 CAMSAP2 CAMTA2 CANT1 CAPN11 CAPNS1 CAPRIN1 CAPZA1 CAPZA2 CASC3 CASP3 CASQ1 CAV1 CAV2 CBFB CBR1 CBS CBX1 CBX3 CBY1 CCDC121 CCDC15 CCDC51 CCDC68 CCDC81 CCDC85B CCDC86 CCHCR1 CCK CCNA2 CCNB1 CCNB2 CCND2 CCND3 CCNF CCNG1 CCNH CCPG1 CCR4 CCT2 CCT4 CCT5 CCT7 CD151 CD2AP CD320 CD37 CD40 CD55 CD7 CD86 CDC123 CDC20 CDC25B CDC42EP2 CDC45 CDC73 CDCA4 CDCA8 CDH13 CDH2 CDH9 CDIP1 CDK1 CDK14 CDK2AP2 CDK3 CDK4 CDK5R1 CDK5R2 CDKN1A CDKN1B CDON CDT1 CEBPB CELF1 CELF2 CELSR2 CEMIP2 CENPA CENPC CENPF CENPI CENPO CENPU CEP170B CEP295 CEP43 CEP55 CES2 CETN3 CFAP44 CFLAR CFP CHAC1 CHAF1B CHCHD2 CHCHD3 CHD1L CHD5 CHERP CHGA CHIC2 CHM CHMP1A CHMP4A CHMP5 CHMP7 CHRNA10 CHST12 CHSY1 CHUK CIAO3 CIDEA CIDEC CIRBP CIT CKAP2 CKMT2 CKS1B CKS2 CLEC16A CLEC1A CLN3 CLSTN1 CLSTN2 CLTA CLTB CLTC CLTCL1 CNDP2 CNGA1 CNIH1 CNNM2 CNNM3 CNOT7 CNR2 COA1 COA3 COA4 COASY COG2 COG4 COIL COL17A1 COL5A1 COL8A2 COL9A1 COLEC11 COMMD10 COMMD4 COPS6 COPS7B COPZ1 COQ10B COQ4 COQ9 CORO1C COTL1 COX17 COX6B1 COX6C COX7B COX7C CPEB1 CPLX2 CPQ CR2 CRABP1 CRABP2 CRHR1 CRK CRTAP CRYBG2 CRYL1 CRYM CRYZ CRYZL1 CSK CSNK1A1 CSNK1D CSNK1E CSPG4 CSRNP2 CSRP1 CSTF2 CSTPP1 CTBS CTCF CTNNA2 CTNNBIP1 CTNND1 CTNS CTSB CTSL CTSS CUBN CUEDC1 CUEDC2 CUL2 CUL5 CUL7 CUL9 CUTC CUX1 CWC25 CWF19L1 CXCL8 CXCR6 CXXC1 CYB5R1 CYC1 CYLD CYP11A1 CYP27B1 CYP39A1 CYP4F11 CYREN CYRIA CYTH1 DAD1 DAG1 DAGLA DAPK1 DAPK2 DAPP1 DARS1 DAZAP1 DBF4 DBF4B DBN1 DCAF16 DCBLD2 DCK DCLK2 DCLRE1A DCN DCP1A DCTD DCTN1 DCTN2 DCTN3 DCX DDB2 DDIT4 DDN DDX24 DDX46 DDX50 DDX52 DDX56 DDX60 DEFB1 DENND1A DENND6B DEPDC5 DESI2 DHFR DHTKD1 DHX15 DHX40 DIMT1 DIP2C DIPK1A DIPK2B DKC1 DLC1 DLD DLG2 DLGAP5 DMAC2L DNA2 DNAI4 DNAJA2 DNAJA3 DNAJB1 DNAJB6 DNAJC1 DNAJC10 DNAJC28 DNAJC7 DNAJC8 DNM1L DNMT1 DNPEP DNPH1 DNTTIP2 DOC2A DOCK2 DOCK3 DOK3 DOK5 DOLK DONSON DOP1A DPAGT1 DPEP2 DPH2 DPM1 DPM2 DPM3 DPP4 DPY19L1 DPYD DPYSL2 DPYSL4 DRAP1 DRC11 DRC3 DSC3 DSG2 DSTYK DTL DTX3 DTX4 DTYMK DUS2 DUSP14 DUSP8 DUT DVL2 DYM DYNC1I2 DYNLL1 DYNLT3 DYRK1A E2F1 E2F6 EAPP EBP ECD ECHS1 ECI1 ECI2 ECT2 EDIL3 EDN1 EDN3 EDNRA EDRF1 EEF1D EEF1E1 EEF2 EFEMP1 EFEMP2 EFR3B EFS EGFL6 EGR3 EHBP1L1 EHMT2 EIF1 EIF1B EIF2AK1 EIF2S1 EIF3A EIF3B EIF3E EIF3I EIF3L EIF3M EIF4EBP1 EIF5 EIF5A ELAC2 ELK3 ELOVL2 ELP4 ELSPBP1 EMC3 EMC8 EML3 EMP2 EMP3 ENOPH1 ENPEP ENTPD4 ENTREP3 EPB41L2 EPB41L5 EPHX1 EPN2 EPN3 EPRS1 ERBB2 ERG28 ERH ERICH1 ERLIN2 ERMAP ERN1 ERO1A ERO1B ESPL1 ESR1 ESR2 ETF1 ETFB ETNK1 ETV6 EVA1B EWSR1 EXD2 EXO1 EXOC3 EXOSC4 EXOSC5 EXOSC9 EXT1 EXTL2 EXTL3 EZH2 F10 FABP5 FADS3 FAM131B FAM13A FAM193B FAM216A FAM222B FAM3C FAM53C FAM8A1 FANCI FARP1 FASN FASTKD5 FAT1 FBL FBLN2 FBXO21 FBXO46 FBXO5 FBXO7 FBXW2 FDFT1 FEM1B FEN1 FFAR3 FGD1 FGD2 FGF2 FGF5 FH FHL2 FILIP1L FIRRM FIS1 FKBP2 FKBP3 FKBP5 FKBP8 FKRP FKTN FLNA FLT4 FMNL1 FMO4 FOLR1 FOLR2 FOSL1 FOXI1 FOXJ3 FOXO1 FOXO3 FOXO4 FOXP3 FPGT FPR3 FSTL3 FTL FUBP1 FUT1 FUT9 FXYD5 G3BP1 GAA GAB1 GAB2 GABARAPL2 GABPA GABPB1 GABRG3 GABRP GADD45A GAGE1 GALE GALNT11 GALNT2 GALT GAR1 GATD3 GBE1 GBX2 GCA GCDH GCFC2 GCKR GCLM GDAP1L1 GDF10 GDF15 GDI2 GEMIN2 GEMIN4 GEMIN6 GET3 GFER GFPT1 GFRA2 GGCT GGPS1 GID4 GIN1 GINS1 GINS4 GIPC1 GIT1 GIT2 GJA1 GLB1 GLB1L GLOD4 GLRX3 GLS GLS2 GLUL GMEB1 GMIP GMNN GMPPA GMPR GNAI2 GNAI3 GNB2 GNB5 GNE GNG10 GNG13 GNPAT GNPDA1 GNRH1 GOLGA2 GOLPH3 GOLT1B GON4L GPATCH8 GPHN GPLD1 GPR132 GPR143 GPR157 GPR162 GPR37L1 GPR87 GPRASP3 GPRC5A GPRC5B GRAMD1B GRB14 GRB7 GREB1L GRIK4 GRIN1 GRM5 GRSF1 GRWD1 GSN GSPT1 GSS GSTZ1 GTF2A2 GTF2B GTF2E2 GTF2H5 GTPBP1 GTSE1 GUCY1A1 GUSB GYS1 GZMH H2AC18 H2AJ H2AX H2BC21 H2BC5 HACD2 HACD3 HADH HARS1 HAT1 HAUS4 HCN2 HDAC1 HDAC11 HDAC2 HDC HDDC2 HDHD3 HECTD3 HERC4 HEXA HGH1 HGS HHAT HIBCH HIGD2A HLA-DOA HLA-DQA1 HLA-E HLTF HMG20B HMGA2 HMGB1 HMGB2 HMGCL HMGCR HMGCS1 HMGN3 HMGN4 HMMR HMOX1 HNRNPD HNRNPDL HNRNPF HNRNPK HNRNPR HNRNPU HOPX HOXC10 HOXC8 HOXD3 HPS4 HPSE2 HRH1 HSD17B10 HSD17B11 HSD17B12 HSD17B4 HSF4 HSP90AA1 HSP90B1 HSPA14 HSPA4 HSPA6 HSPA9 HSPB1 HSPBAP1 HSPD1 HSPH1 HTN3 HTR1E HYAL1 IARS1 IARS2 IBTK ICAM1 ICAM3 ICAM5 ICE2 ICMT IDH1 IDH3B IDUA IER3 IER5 IFITM1 IFITM2 IFNAR1 IFNAR2 IFNGR1 IFT25 IGF2R IGFBP4 IGSF3 IGSF9B IL10RA IL17B IL17RA IL17RC IL1RAP IL20RA IL27RA IL36RN IL7R ILF2 IMPA2 IMPACT IMPDH2 INF2 INPP4A INPP5A INPP5B INSM1 INTS14 INTS7 IPO13 IPO5 IPO7 IQGAP1 IQSEC2 IRF4 IRF6 ISOC1 IST1 ITGB1BP1 ITGB1BP2 ITGB3BP ITGB7 ITM2B ITPA ITPKC ITPR2 ITPRID2 ITSN2 IZUMO4 JADE1 JADE2 JAG1 JAG2 JAK3 JAM3 JMJD6 JPH2 JPT1 JUN JUP KALRN KANSL1L KARS1 KAT6A KAT7 KAT8 KCMF1 KCNA5 KCNAB1 KCND3 KCNH6 KCNJ2 KCNJ8 KCNJ9 KCNK3 KCNMB1 KCNMB4 KCNN2 KCNQ1 KCNV1 KCTD15 KCTD5 KDELR1 KDELR2 KDM5B KDM6B KEAP1 KHDC4 KHDRBS2 KHK KIAA0319 KIAA0586 KIDINS220 KIF14 KIF15 KIF1A KIF20A KIF2A KIF2C KIF4A KIFC3 KIN KITLG KLF13 KLF2 KLF3 KLF6 KLHL22 KLHL3 KLHL4 KLRD1 KLRF1 KMT2A KNL1 KRAS KREMEN2 KRT10 KRT18 KRT37 KRT5 L1CAM L2HGDH L3MBTL1 LAGE3 LAMA2 LAMA5 LAMB2 LAMP3 LAMTOR2 LANCL1 LASP1 LAT2 LATS1 LBR LDAH LDB3 LDHA LDHB LDOC1 LEMD3 LEPROT LEPROTL1 LETMD1 LGALS1 LGALS3BP LHCGR LIAS LIG1 LIMA1 LIMS1 LIN7B LIN7C LINS1 LIPA LMBR1L LMNB2 LMTK1 LNPEP LOXL2 LPIN1 LPP LRBA LRIG2 LRP10 LRP8 LRPAP1 LRRC59 LRRN2 LSM2 LSM3 LSM4 LSM5 LSM8 LSR LTBR LUC7L LXN LYPLA1 LZTR1 MACF1 MACO1 MAD2L1 MAEA MAG MAGED1 MAGEF1 MAGOHB MAGT1 MALL MAOA MAP1B MAP1LC3B MAP2K3 MAP2K4 MAP2K5 MAP2K7 MAP3K12 MAP3K4 MAP3K6 MAP3K7 MAPK11 MAPK1IP1L MAPK6 MAPK8IP2 MAPKBP1 MAST2 MAST4 MAVS MAZ MBD1 MBD4 MBNL3 MBOAT7 MBP MBTD1 MCM10 MCM2 MCM3 MCOLN3 MCTS1 MCUB MCUR1 MDC1 MDFIC MDK MEAK7 MED15 MED18 MED24 MED25 MED9 MEF2A MEGF6 METTL1 METTL13 METTL22 METTL25B METTL5 MGAT3 MGAT4B MICU2 MID2 MIF MINK1 MIS18A MISP MKLN1 MKRN2 MLEC MLH1 MLLT3 MLST8 MLYCD MMP17 MMP24 MNAT1 MOGS MOSPD3 MPDU1 MPRIP MPV17 MPZL1 MRE11 MROH7 MRPL12 MRPL19 MRPL2 MRPL20 MRPL23 MRPL24 MRPL3 MRPL34 MRPL39 MRPL4 MRPL42 MRPL58 MRPS18A MRPS22 MRPS27 MRPS31 MRPS33 MRPS34 MRPS35 MRPS7 MRTFB MS4A2 MSH6 MSN MT3 MTA1 MTCH2 MTERF3 MTG1 MTHFD2 MTHFSD MTM1 MTOR MTR MTRF1 MVD MVP MXD3 MXI1 MYBL2 MYC MYCBP MYD88 MYH9 MYO15B MYO19 MYO1D MYO1E MYO1F MYO5A MYO9B MYOZ1 MZT2A NAAA NACA NACC2 NADK NAIP NANS NAP1L1 NAP1L4 NAPA NAT10 NAV3 NBEAL2 NBPF10 NCAPD2 NCAPG NCAPG2 NCBP2 NCF4 NCKAP1 NCR3 NDUFA1 NDUFA5 NDUFAF4 NDUFB11 NDUFB7 NDUFC1 NDUFV2 NEBL NECAP1 NEDD9 NEFM NEIL3 NEK11 NEK2 NENF NF1 NFATC2IP NFKBIA NFYB NFYC NHERF2 NHLH1 NHLH2 NHP2 NIBAN1 NIPA2 NIPSNAP1 NISCH NIT1 NIT2 NKAIN1 NLGN3 NME3 NME4 NME6 NMI NMT1 NNT NOCT NOD2 NOLC1 NONO NOP53 NOP56 NOSIP NOTCH2 NOTCH4 NOX4 NPC2 NPEPL1 NPHP4 NPLOC4 NPM3 NPR1 NPRL2 NPY NQO1 NR2F1 NR2F2 NR3C1 NR4A3 NRDE2 NRIP1 NRIP2 NRL NRSN2 NSA2 NSD2 NSF NSL1 NSMCE4A NSUN6 NT5C2 NT5DC2 NTAQ1 NTF3 NTRK3 NUCKS1 NUDCD3 NUDT1 NUDT3 NUP107 NUP205 NUP210 NUP37 NUP43 NUP54 NUP85 NUP88 NUP93 NVL NXF1 NXPH3 NXT1 OAS1 OBI1 OGA OLFML1 OR10H3 OR12D3 ORAI2 ORMDL2 OSBPL10 OSER1 OSGEP OSGEPL1 OVOL1 OXA1L P2RX4 P2RY1 P3H1 P4HA2 PAAF1 PACC1 PACRG PACS1 PAFAH1B1 PAFAH1B3 PAICS PAIP1 PAM16 PANK2 PAPOLG PARD6A PARN PARP1 PARP2 PATJ PATZ1 PAX3 PAXIP1 PBK PBLD PBX3 PCBD1 PCBP4 PCDH12 PCDH17 PCDH7 PCDHB11 PCIF1 PCK2 PCLAF PCLO PCM1 PCMT1 PCNA PCOLCE2 PCYOX1L PDCD6IP PDE7B PDGFB PDHA1 PDHB PDHX PDPR PDXK PDYN PDZD8 PDZK1IP1 PEF1 PEMT PEX10 PEX14 PEX3 PFKL PFN1 PGAM1 PGAP1 PGD PGGHG PGLS PGM5 PGP PGRMC1 PHB1 PHB2 PHC1 PHC2 PHF2 PHF3 PHGDH PHYH PI4K2A PIEZO2 PIGB PIGF PIK3C2B PIK3CB PIK3IP1 PIK3R4 PIK3R5 PIN1 PIP4K2B PISD PKD1 PKM PKMYT1 PKN1 PLA2G15 PLA2G3 PLA2G4A PLAT PLAUR PLEC PLEKHA5 PLEKHG6 PLEKHM1 PLK1 PLK3 PLN PLOD3 PLPP2 PLSCR4 PLVAP PMEL PML PMM2 PNISR PNMT PNP PODXL POLA1 POLD1 POLD2 POLDIP2 POLDIP3 POLE2 POLE3 POLG2 POLR2D POLR2F POLR2H POLR2I POLR2L PON2 POU2F1 POU3F3 PPA2 PPAT PPDPF PPIA PPIH PPM1G PPP1CA PPP1R10 PPP1R12A PPP1R13L PPP1R16B PPP1R17 PPP1R2 PPP1R9A PPP2R1A PPP2R2A PPP2R3C PPP6C PRAF2 PRC1 PRCC PRDM1 PRDM10 PRDX1 PRDX3 PRELID3B PRELP PREP PREPL PRF1 PRICKLE3 PRIM1 PRKAA2 PRKACA PRKAG1 PRKAR1B PRKAR2A PRKCD PRMT1 PRMT2 PRMT3 PRPF4 PRPH2 PRPS2 PRR13 PRR3 PRR36 PRR5 PRR7 PRSS16 PRUNE2 PSD4 PSMA6 PSMA7 PSMB10 PSMB3 PSMB4 PSMB5 PSMB8 PSMD13 PSMD14 PSMD2 PSMD3 PSMD4 PSME1 PSME2 PSMF1 PSMG1 PSMG2 PTBP2 PTCD2 PTCH2 PTDSS1 PTGDR PTGES2 PTGIR PTK2 PTK2B PTMA PTMS PTP4A1 PTPN1 PTPN12 PTPRE PTPRH PTPRK PTPRU PTTG1 PUF60 PUS7 PWP1 PXDC1 PYGL PYROXD1 QRSL1 R3HCC1L RAB11A RAB1A RAB1B RAB26 RAB33B RAB3GAP2 RAB4B RAB5A RAB6B RAB8B RABAC1 RABGGTB RACGAP1 RACK1 RAD51AP1 RAD9A RAE1 RAF1 RALB RALGDS RALY RAMP2 RAN RANBP6 RAP1GAP RAPGEF3 RAPGEF5 RARG RASA2 RASAL1 RASGRP3 RASL12 RBBP4 RBBP7 RBBP8 RBFOX2 RBM14 RBM15 RBM23 RBM26 RBM28 RCBTB2 REC8 REEP4 REL RFC2 RFC4 RFC5 RFX3 RGCC RGN RGS11 RGS16 RGS3 RGS9 RHBDD3 RHCE RHEB RHOBTB1 RHOF RHOQ RIBC2 RIC3 RIF1 RIGI RIT1 RIT2 RLIG1 RMDN1 RMND1 RMND5A RND3 RNF122 RNF123 RNF139 RNF187 RNF208 RNF38 RNF5 RNH1 RNMT RNPS1 ROBO1 RP2 RPA1 RPA2 RPA3 RPA4 RPAP2 RPE RPH3AL RPIA RPL10 RPL10A RPL12 RPL13A RPL18 RPL19 RPL26 RPL26L1 RPL27A RPL28 RPL31 RPL32 RPL34 RPL35A RPL36 RPL36AL RPL37A RPL4 RPL41 RPL5 RPLP0 RPLP1 RPN1 RPP30 RPP40 RPS12 RPS13 RPS14 RPS15A RPS16 RPS2 RPS20 RPS21 RPS23 RPS27 RPS27A RPS29 RPS3A RPS4X RPS4Y1 RPS6 RPS6KA2 RPS6KA3 RPS6KB1 RPS9 RPUSD2 RRAD RRBP1 RRM1 RRP1B RRP7A RRP9 RSAD1 RSF1 RSL1D1 RSL24D1 RSRC1 RTN2 RTN3 RTRAF RUNDC3B RUNX1T1 RUVBL1 RUVBL2 RWDD2B RWDD3 RXYLT1 RYK S100A11 S100A13 S100A2 S100A4 S100A5 S100A6 S100B S1PR1 SAC3D1 SACK1E SACM1L SALL2 SAMSN1 SAV1 SCAMP3 SCAMP4 SCAMP5 SCAND1 SCARB1 SCCPDH SCLY SCN1B SCN3B SCNN1D SCP2 SCRG1 SCRN3 SDHA SDHB SDHC SDR39U1 SEC11A SEC22A SEC23A SEC23IP SEC24A SEC31B SEC61A1 SEC61G SEH1L SELENBP1 SELENOT SELENOW SEMA3B SEMA3C SENP6 SEPHS1 SERPINB6 SERTAD3 SET SETD1A SETD2 SETD5 SETDB1 SF3A1 SF3A3 SF3B3 SFPQ SFXN1 SGMS1 SGSM2 SH2D2A SH3BGRL SH3BP4 SH3GL1 SH3GL2 SHANK2 SHARPIN SHB SHCBP1 SHMT2 SHOC2 SHQ1 SIAH2 SIDT2 SIGLEC8 SIL1 SINHCAF SIPA1L3 SIRT4 SIRT6 SIT1 SKP1 SKP2 SLA SLAMF8 SLC12A7 SLC16A3 SLC17A5 SLC19A1 SLC22A5 SLC25A11 SLC25A15 SLC25A16 SLC25A24 SLC25A32 SLC25A46 SLC25A6 SLC26A4 SLC28A3 SLC2A10 SLC2A9 SLC30A9 SLC31A1 SLC33A1 SLC35E3 SLC35F2 SLC35H1 SLC38A10 SLC38A2 SLC3A2 SLC49A3 SLC4A1AP SLC50A1 SLC61A1 SLC6A11 SLC6A12 SLC6A16 SLC7A1 SLC7A4 SLC7A5 SLC9A7 SLC9A8 SLC9D1 SLIRP SLITRK3 SLITRK5 SLPI SMAD1 SMAD3 SMAD7 SMAGP SMARCAL1 SMARCC1 SMARCD2 SMG5 SMG8 SMOX SMPX SMS SNAP29 SNAPC1 SNAPC2 SNF8 SNPH SNRK SNRNP27 SNRPA SNRPA1 SNRPB SNRPB2 SNRPD1 SNRPE SNRPF SNRPG SNX1 SNX11 SNX17 SNX19 SNX6 SOAT1 SORL1 SOS1 SOSTDC1 SP3 SPAG5 SPAG7 SPARCL1 SPATA2 SPC25 SPCS1 SPDL1 SPHK1 SPHK2 SPINT1 SPR SPRY1 SPRYD7 SPSB1 SPTAN1 SPTBN4 SPTBN5 SPTLC2 SQSTM1 SRCAP SREK1 SRM SRP54 SRPRB SRR SRRD SRRM1 SRSF1 SRSF3 SRSF7 SS18L2 SSB SSR2 SSRP1 SSX7 ST8SIA4 STAB1 STAG3 STAMBP STAP1 STARD5 STAT1 STAT2 STAT4 STAT6 STEEP1 STIMATE STK17B STK25 STMN1 STMN2 STOM STOML1 STX1A STX3 STX4 STXBP5L STYK1 STYXL1 SULT1E1 SULT4A1 SUPT16H SUPT20H SUPT6H SUV39H1 SUZ12 SV2A SVIL SYK SYNC SYNCRIP SYNE3 SYNM SYNPO SYNRG SYP SYPL1 SYT11 SYT5 TAB2 TACC3 TADA3 TAF1 TAF1B TAF1C TANC2 TARBP1 TARDBP TARS1 TBC1D19 TBC1D4 TBC1D5 TBC1D8 TBC1D9 TBCA TBCC TBCE TBL1X TBP TBPL1 TBX1 TBX6 TCEA2 TCEAL2 TCERG1 TCF7L1 TCOF1 TCTA TDP1 TECR TEFM TELO2 TENT4A TESK1 TESK2 TET3 TFAM TFDP2 TFE3 TFF3 TFG TFIP11 TFPI TFPI2 TFR2 TGFA TGFBR1 TGM1 THAP11 THBS4 THEM6 THNSL2 THOC6 THOC7 THRA TIAM1 TIE1 TIMCC TIMELESS TIMM23 TIMM9 TIMP2 TINAGL1 TINF2 TIPIN TJP1 TK2 TKT TLK1 TM2D1 TM6SF1 TM9SF3 TMBIM6 TMC5 TMCO1 TMED1 TMED10 TMED3 TMED9 TMEM106C TMEM109 TMEM11 TMEM120B TMEM140 TMEM158 TMEM185B TMEM208 TMEM222 TMEM230 TMEM258 TMEM33 TMEM40 TMEM50A TMEM51 TMEM63A TMEM97 TMX1 TNC TNFRSF21 TNFRSF4 TNFSF10 TNFSF12 TNFSF15 TNIP1 TNNI3 TNPO1 TNXB TOLLIP TOMM22 TOMM70 TOP1 TOP2A TOP2B TOP6BL TOR1AIP1 TP53 TP53BP2 TP53I3 TP73 TPCN1 TPD52 TPD52L2 TPI1 TPM1 TPP2 TPPP TPR TPX2 TRAF4 TRAIP TRAK2 TRAM2 TRAPPC13 TRAPPC2 TRAPPC3 TRAT1 TREM2 TREX2 TRIAP1 TRIB3 TRIM2 TRIM23 TRIM28 TRIM29 TRIM3 TRIM32 TRIM46 TRIM9 TRIP10 TRMT1L TRMT61A TRMU TROAP TRPC4 TRPC6 TRPV2 TSC2 TSC22D4 TSEN2 TSG101 TSKS TSNAXIP1 TSPAN6 TSR1 TSR2 TTC9 TTI1 TTLL1 TTYH1 TUBA1A TUBA4A TUBB TUBB3 TUBGCP4 TUG1 TWF2 TXK TXLNA TXLNG TXNDC9 TXNRD1 TYK2 TYMS TYR U2AF1 U2SURP UAP1 UBA3 UBE2A UBE2C UBE2E1 UBE2I UBE2L3 UBE2L6 UBE2S UBE2Z UBE3C UBE4B UBL4A UBL5 UBP1 UBR5 UCK2 UFSP2 UGDH ULK1 UMPS UNC13A UNC50 UNC5B UNC5C UNG UPP1 UQCR10 UQCR11 URI1 URM1 UROS USP1 USP10 USP11 USP2 USP21 USP22 USP27X USP32 USP33 USP34 USP46 USP49 USP8 UTP14A UTP18 UTP25 UTP3 VAC14 VAMP3 VAMP7 VAPA VARS1 VAT1 VBP1 VCAN VCPIP1 VDAC2 VDAC3 VEGFA VEZF1 VIL1 VPS13B VPS16 VPS35L VPS54 VRK1 VTI1B VWA1 WARS1 WASHC4 WASHC5 WBP2 WDR1 WDR12 WDR18 WDR26 WDR3 WDR37 WDR4 WDR47 WDR62 WDR70 WFS1 WHR1 WIPF2 WNK1 WNT4 WNT7A WSB1 WSB2 WWC1 XBP1 XPA XPO6 XPOT XRCC5 YARS1 YBX3 YIPF4 YJU2B YLPM1 YME1L1 YPEL5 YRDC YTHDC1 YTHDF2 YTHDF3 YWHAE YWHAQ ZBED8 ZBTB10 ZBTB17 ZBTB7B ZC3H12A ZC3H3 ZC3H7B ZC4H2 ZCCHC10 ZDHHC24 ZDHHC6 ZFAND1 ZFP36L1 ZFP64 ZFR ZFYVE26 ZHX2 ZMIZ1 ZMYM3 ZNF107 ZNF117 ZNF12 ZNF132 ZNF146 ZNF154 ZNF16 ZNF174 ZNF197 ZNF202 ZNF22 ZNF224 ZNF225 ZNF264 ZNF267 ZNF273 ZNF280D ZNF281 ZNF33B ZNF395 ZNF442 ZNF451 ZNF506 ZNF529 ZNF557 ZNF574 ZNF629 ZNF638 ZNF675 ZNF688 ZNF692 ZNF696 ZNF74 ZNF75D ZNF79 ZNF804A ZNHIT3 ZNRD2 ZSCAN12 ZWILCH ZYX ZZEF1
